Paper: PMC12015082
Gene lists read by software from the paper's tables and supplementary files (Rummagene). Names were converted to human gene symbols, whatever the organism studied; row order is not kept.

Column: jnnp-96-4-s001.docx-0-Abbreviation
Genes (77): HAVCR1, BDNF, FASLG, CXCL8, MRS2, CCL20, VCAM1, CCL18, IL6R, IL3, MIF, CD40, CCL2, XPNPEP1, CCL4, CSF1, CCL23, VEGFA, SHBG, APOH, APOA4, GOT1, PRL, APOB, CXCL10, PYY, EGFR, APOC3, KITLG, IL13, TPO, CCL11, PDGFB, NRCAM, APOD, CCL26, CCL5, INS, CRP, CXCL9, APOA1, CCL22, BTC, IL16, LPA, AMBP, CCL1, CCL7, TFF3, CD79A, PROS1, AFP, APOC1, IL18, AGRP, CD5L, SERPINA1, AXL, FGF4, MMP1, CCL3, AHSG, MMP10, LEP, SERPINA3, APOE, MICU1, CXCL5, HGF, RETN, CXCL13, PGF, CNTF, ACE, MMP7, LCN2, APOA2
